Paper: PMC5844884 (part 1 of 2)
Gene lists read by software from the paper's tables and supplementary files (Rummagene). Names were converted to human gene symbols, whatever the organism studied; row order is not kept.

Column: 41467_2018_3264_MOESM4_ESM.xlsx-Figure_1c-Unnamed_1
Caption: performed with genesets retrieved from both public available databases and indicated papers (Supplementary Data **1**)  Supplementary Data 1
Genes (374): FYCO1 CENPP PHYHD1 COQ7 SIAE DAXX PRDX3 CPEB2 MAP2K7 LPIN2 PNMA2 CAMK1 S100A3 SPPL2A SAMD8 ISG15 APLP2 CA5B KLRC2 DIXDC1 PPP1R11 TENT5A IKBKB PHF12 CYP4B1 CEP43 BTG2 ZNF350 CTBS NUCB2 ACVR1 CD9 HERC4 TNIK ENSA NUP62CL GPRIN1 SLC44A1 PRR13 MIPOL1 ARSG PPARG SWAP70 STN1 STAMBPL1 TBXAS1 FAIM NSD3 INPP5J P4HTM ZNF484 ITGB5 ECE1 CACNG4 SMIM29 SYTL2 ARHGAP30 S100PBP ORMDL3 WNT5A ABCD3 RRM2B DTNBP1 GK ABCA4 ZNF655 WFDC1 HSD17B7 STX1A PRRT3 SNRPN PEX11A UPK3A UCN OTULINL SCCPDH UGDH THSD4 AGPAT2 INTS12 FLVCR2 PLAC1 BNIP3L FMO5 ZNF626 TP53INP2 FTO ASPH PGM3 SLC16A5 C1QTNF6 ZNF703 RUNDC1 CACNB3 RABL3 JHY PIERCE1 CAB39L DUSP16 LPGAT1 DTWD2 MATN3 TRAK1 SORD BCKDHB SPAG1 HES1 ID2 PHKA1 CMBL NFE2 LRRC1 ZNF467 OAS2 APOBEC3G HIPK2 MAP3K1 NBEAL2 TOMM34 ADSS1 BLVRB HPGD PLEKHF2 GMPR ELOVL5 TLCD5 SIGIRR TMEM50B CLMB ZNF254 ARFGEF2 MAPK8 ITGAV LCOR STX3 KTN1 SMURF1 SYTL4 ARSA PMP22 MAPT RP2 ENPP1 QSOX1 ETNK2 GDF15 ZNF513 KCNMB4 ARID3B FAM174A ZNF823 FOXP1 TMEM106A BCAS4 IBTK BLVRA PIGL DUSP10 FSIP1 ADAMTSL5 PREX1 ECT2 EPB41L5 MATCAP2 RAB20 CCDC92 ZDHHC2 GTF2IRD1 ATP6V0D1 SMAP2 SORT1 NTN4 OR2W3 RGS14 REEP6 EPN3 ATP6V1G1 TMEM116 ALB PRDX2 CSF1R TBX3 WEE1 DCXR MYPN S100A14 MFAP1 GPRC5C SGMS1 TCEAL3 TGM2 ZNF671 EOLA1 TSPAN13 CCDC127 CAPG ANXA10 TMEM156 FASN TNFAIP8 PDLIM1 SLC39A6 CRIP2 ZSCAN18 RAB30 LYPD6 CYP2A7 PAAF1 TMPRSS7 RNF39 TSPAN15 TRIM58 TRIM62 ZNF875 PPEF1 TRAFD1 LAMA5 IRS1 PARM1 CARD19 ARHGEF16 SPA17 MARCKSL1 WWC3 SYT17 GRINA ANKMY2 ELMO2 EPB41L4A MSX2 DRC10 CROT EFHC1 AKT1 MEIS1 PLEKHG3 MXD1 TOM1L2 SRI CORO6 GPR162 SCMH1 KCNK6 MYB RAB11FIP1 GRAMD4 ROPN1L STX11 MYOF RHOF ZDHHC1 DHRS2 IL13RA1 SLC44A4 FKBP2 ENO2 C4A NECTIN2 SDR16C5 TTC39C BCL2 ZNF483 EDEM1 RASEF PCSK4 DNAJC12 B3GNT8 KLF8 MPP7 PON2 RAB5C AHCYL2 RGS12 SPINT2 INPP4B SERPINA5 SEMA3B ALCAM ROR2 USP3 SLC25A14 TCP11L2 SLC41A2 RAB17 EGLN2 CHCHD7 SHB NINJ1 ZRSR2 CYB5A ACP3 FGD3 CYP4F22 MUC1 TFPI KRT10 TTLL7 SRPX2 LNX2 PALM MRPS10 SLC27A2 CYB5R1 SH3GLB2 OTUD1 DRC3 TRIM36 EDN2 MREG HIGD1A ZNF211 EEIG1 MGAT4A SERPINA1 VEGFC CST3 CHMP5 MEGF9 LIMK1 MEIS3 CD99 CDYL2 YPEL2 PAPLN WASL CACNG1 CRIP1 SLC16A6 MLPH SRP54 PI4KB PRKAB1 SOCS2 QPRT MOCS1 TMC7 LMCD1 FHOD1 GOLM1 RBM18 PLOD2 TCIM FOXA1 PIGA RHOBTB3 RTN4 BAIAP2L1 TMEM53 OR2A14 RNASE4 PHEX AHNAK ACADSB PPP1R16A EFHD1 PLAAT3 PAPSS2 DNALI1 MAGED2 PIP4K2C AGR3 H4C11 TTC28 HES2 ANKRD50 ERMP1 SPTBN1 CZIB SMYD3 KIF16B CA12 MAN2B2 CXXC5 TDO2

Column: 41467_2018_3264_MOESM4_ESM.xlsx-Figure_1c-Unnamed_8
Caption: performed with genesets retrieved from both public available databases and indicated papers (Supplementary Data **1**)  Supplementary Data 1
Genes (145): MATK SNORC IGF2BP2 LTA4H ME2 PDE8A PIK3R1 BMPR1A FTH1 STOX2 TMEM45A GALT SCARA3 C10orf90 ZNF512B DAAM2 VNN1 PID1 LARS2 MND1 GRSF1 ACP1 C21orf91 C1QL2 DIAPH3 SERPINB7 CCL28 CEACAM1 POLQ S100A1 GARIN5A SLC34A2 MMACHC PTCHD1 ATP6V1B2 PRMT7 CENPF ADGRF1 PTGER2 PARN TMEM18 CPNE7 TSPAN33 C1QTNF1 LYN RSU1 NT5DC2 ABCB10 MRPS27 CDC25A TACC3 LRATD2 MAD2L1 ITGB2 RCCD1 SLC13A2 OR1S2 TMEM17 DNTTIP1 UBE2C CXCR4 PMPCB DNER MESP1 LETMD1 MRPS24 ATP5MG CSN1S1 HSD11B1 ZNF280D LANCL2 FBLN5 SLC39A8 TM7SF2 MRPL45 TNIP3 ZPLD1 LIMS1 XYLB STX12 PBK SAA4 TOP1MT OIP5 KIT RGS6 NFS1 GLIPR2 CMPK1 HUWE1 EIF2S3 EBI3 VNN2 CALML5 SNPH SEMA6A CGREF1 SGO1 SOD2 RGS10 AKR1C2 CC2D2A ACTR3B MBP DENND2B C15orf62 CENPK STIL RIN3 C3 LYPD1 CXCL17 CHD1L LPL ATP5MJ LOX ALDH1L1 MRPL11 ZMYM3 PML PDCD6IP ASS1 CHAF1B C5orf46 OSBPL9 TP53 RIOX2 FOLR1 TLR5 SPTBN2 DPH5 TTLL4 PLA2R1 CALB2 CHI3L1 MATR3 CPM FUT6 CCL5 NDRG2 NEURL2 SPOCD1 PRRX2 HRK RNF150

Column: 41467_2018_3264_MOESM4_ESM.xlsx-Figure_1e-Unnamed_1
Caption: performed with genesets retrieved from both public available databases and indicated papers (Supplementary Data **1**)  Supplementary Data 1
Genes (208): CHGA BTBD9 TNFSF8 KLC2 PACS1 B3GNT6 EMP2 TMEM64 MBOAT2 SLC27A2 ZFP36L1 INPP5D CAP2 YWHAZ UACA KCNV1 LMX1B SLC9A2 SLC38A1 NAV2 PTGER4 EBAG9 SLC38A2 ZDHHC20 ZNF608 MSX2 PARN ELAPOR1 CXCR4 TBX3 GLDN SLC25A19 RXRA CHD6 CDH18 WWP1 GATA3 ATP1A1 SNX29 FOXP1 TGM2 STARD13 KLF7 SLC16A7 PRKCE C1orf21 IL16 CAST ZNF703 RHOB GREB1 SPAG1 PFKP KLF10 ITGB1 TSC22D2 OTUD7B SOX9 PHF3 FAM174B ZNF217 KRT8 MAP3K1 RIN2 CA2 PTP4A2 ZFP64 RPRM ZNF281 SRGAP1 LRATD2 TES DPY19L1 KLF4 CYB561 WWC1 TENT5C EDN2 FAM110B STC2 PDE4D ANGPT1 RGS6 HEG1 PSMG1 ELF3 PHACTR3 TRPS1 PRKCA GNAQ ETS2 SEMA3C GOLM1 ANKRD46 JARID2 SDK1 LPP INSIG1 GNA13 MSI2 MRPS30 FIGN TANK EFHD1 HELZ SMAD3 KCMF1 EEIG1 ATP5F1E CDH26 TMEM65 SLC1A3 SOCS2 EYS AP2S1 NR2F2 DERL1 DNAJB6 NBN TNRC18 PLCG1 SYPL1 HS6ST1 PLOD2 FBXO32 RPRD2 S100A10 IL1R1 TNS3 METTL4 COX6C EML1 PLEKHF2 ANKRD11 TMOD3 CD180 CDH4 HES1 SPATS2L CSRP1 KLF13 VGLL4 TFAP2C TBC1D2 PRKD1 CD55 PLA2G4A CAPN2 TNRC6A UBE2E2 TCF7L1 MAPKAP1 EVL SDC2 RAPGEF1 TATDN1 RHOBTB3 S100A11 SDC4 GNB5 ZFHX3 NRCAM GRAMD2B AGR2 MAP3K20 GNA12 PARD3 PIP4K2A ARSG CUEDC1 PITPNC1 NIPAL2 BCL2L1 TDRKH CACNG1 MRC2 COL5A1 LAMB1 TANC2 GNA14 PHLDB1 CREBBP ZSWIM6 MYO5C NFIB TRIB1 ESRRG SYTL2 AZIN1 ZMYND11 KLF6 FOXA1 EPHA4 WWOX PYGB EPAS1 NRIP1 KIF26A YPEL2 THSD4 NDUFB9 SIPA1L3 LGALS3 IRF5 PXDN KRT7 TLE1 PLXDC2

Column: 41467_2018_3264_MOESM4_ESM.xlsx-Figure_2j-Unnamed_1; 41467_2018_3264_MOESM4_ESM.xlsx-Figure_Supp_4e-Unnamed_1
Caption: performed with genesets retrieved from both public available databases and indicated papers (Supplementary Data **1**)  Supplementary Data 1
Genes (291): TCF7L1 EXOSC7 KPNA2 JPT1 CCNF BAX PARP1 CTNNA1 PSME3 MRPL37 WDR77 BUB3 CLPP MRTO4 RPS16 POLR2F WBP11 HMGB2 PHB1 CCNA2 MCM3 KIF22 EMC8 NCBP2 SNRPA1 RPL22 EIF2S3 MYBL2 IPO9 EIF4A1 NDUFA11 DPP3 FDPS DAP3 TERF1 CDC20 PDCD2 MTHFD2 POP7 SLC25A5 HSPA14 GEMIN6 TIMM8B DBF4 PA2G4 PPM1G CYCS CKAP2 VBP1 NCAPD2 CDCA8 CDC7 EIF2S2 ECHS1 RAD23B RPA2 TIMM44 CDC34 PRDX1 AURKA HELLS ERP29 EEF2 RPS8 NIFK ATP5PO IARS1 RPA3 XPO1 FH CDK4 RFC3 ELOVL6 RPSA NAP1L1 RPS12 AMOTL2 CTSC PDIA4 SEPHS2 KGD4 ALDH7A1 NDUFA9 PSMA5 DEK THOC3 E2F3 RPL27A ERCC6L CRABP2 TTK NUCLEOLIN LYPLA1 MRPL12 UGDH HNRNPK TGIF1 UBE2G1 SET SQLE GJA1 NDUFB10 U2AF1 NDUFAB1 RCN2 ENO1 ADH5 CKS2 RUVBL1 XRCC5 MRPS2 RAB34 SDHC TIMCC CDKN3 HNRNPA1 DHX9 SINHCAF TRIP6 PDPN NLN KIF4A CCT5 MCM5 CCNC DARS2 YAP1 RRM2 EIF4B RPS5 BIRC5 NT5DC2 RUVBL2 PSMD14 SERPINH1 ETFA TGIF2 UTP18 NUSAP1 SMC4 TP53 MRPL15 ALDOC NDUFB8 WEE1 NTHL1 RPS27 NDC80 TOP2A RPS19 POLE2 KIF20A SDHD UQCR11 TIMM8A HSPA9 TEAD2 BUB1B SNRPD1 ADSL RCC2 MRPS28 FARSA CSRP2 PLK4 CDC6 GLDC BTF3 TIMM13 NUDCD2 ZNF22 TCOF1 RPL10A DDX18 RNPS1 LSM4 BANF1 PRMT1 CDCA5 PRIM2 GNL3 COX5B YY1 GLO1 PPP4C APEX1 CHAF1A KIF11 SMC2 POLD1 SPAG5 MRPL16 CDCA7 RRM1 RPS23 MSH2 PCNA SS18 STOML2 MRPL13 NME2 MTF2 PHC1 MCM7 EIF6 MRPS17 BUB1 PRIM1 VRK1 CDKN1C PUS1 GSPT2 PSMB6 HDAC1 LSM2 CCND2 NDUFS2 WDHD1 ABCB7 GNPDA1 FBL TCF19 EIF4EBP1 HADH NDUFB7 PDHA1 RPS3 KPNA6 PRMT3 HSPE1 SNRNP40 RPP40 COQ3 CKS1B RCC1 MRPL4 SNX5 TMEFF1 GTSE1 ATP5PF CCND1 PSMA7 EBNA1BP2 GART STIP1 LSM10 DNMT1 UQCRH MRPL11 CDCA3 NUP107 DLAT RACGAP1 HAT1 NIP7 ORC1 LMNB1 PABPC1 NEK2 SNRPA MRPS30 G3BP1 AURKB MRPS18B MAD2L1 MYC CHEK1 MID1IP1 PHF5A POLR3K NONO MCM4 PRPS1 SSB KIF23 GMNN RPL13 SLC2A1 BLM PLK1 CSE1L LSM5 DTL PSMB5 EXO1 NME4 NIPSNAP1 MCM2 TRIP13 MAPK13 CCNB2

Column: 41467_2018_3264_MOESM4_ESM.xlsx-Figure_5f-Unnamed_1
Caption: performed with genesets retrieved from both public available databases and indicated papers (Supplementary Data **1**)  Supplementary Data 1
Genes (992): CAV2 FAM124A PLPP1 ZNF654 MKRN2 ITGA6 SGTA GZF1 SOBP AHI1 ACTN4 ACOT7 SLC25A34 TNNT1 TNS4 MEX3C TTYH2 PICALM KRT16 ODF2 BEND6 RAB4A PKP1 DNAJB9 PCDHGC3 SLC25A4 RNF43 SPATS2 TNS1 AFAP1 OSBPL8 HRAS LIMK2 ZNF614 CNOT9 ILRUN PRPF38B VAT1L NGF USP32 EBNA1BP2 ETS1 TOMM40 LPCAT2 SSH1 GOLIM4 SLC16A7 LEF1 ZBTB44 SYN2 MRTFA NR2C2AP GDF11 MFNG CFAP74 CCND2 GNG11 PSMD9 IGFBP3 LTBP4 FAT1 MECP2 HES7 FMNL3 ITGA1 CCDC50 HIBCH NME2 POLR1H U2AF1 ZC3H12B TRNP1 MIS12 SART3 SERPINF2 ZNF473 WDR37 LUZP1 CDKN2C ARK2C PRX MT1H CPVL FBXO2 FAM133B THSD1 ERC1 SLC1A5 DOHH NEDD4L ZNF219 RAPH1 CAPRIN2 TCF20 BCL2L11 ZBTB16 COL18A1 SCD5 EFEMP1 CCN6 GPC2 PLXNA1 CD300LG FBN2 GALNT10 CLP1 ITGA11 EGFLAM SPON1 DPF1 KRT5 CDK4 PTDSS1 HIVEP1 UTP11 MAP3K7 WDR46 CBLB MED1 PER1 CHCHD3 STIM2 FABP5 SNX11 POLR2L AJAP1 GOSR2 TUBB6 PTTG1 FOXO3 COL8A1 WDR4 FXN ZMAT3 BCOR FBXO31 FGL2 GGT7 CCDC86 GJA1 VAMP2 RPL3 KIRREL1 COPZ2 UQCC4 IGFBP1 CNBP ARMC5 SSBP3 SKI GALNT5 SVIL STAG2 TMTC1 KRT9 OPA3 SLC41A1 PCSK5 FAT2 STMN1 HNRNPA2B1 KLHL2 UBQLNL HM13 CABLES2 GPC1 ABCA5 FYTTD1 PEG10 HEXIM1 NES DCUN1D5 DUSP6 TMEM131 TSHZ3 PRDM1 CTU2 NXPH4 TBC1D4 LBH CSPG4 NRG2 CDH11 LIFR TYW2 HOXC4 PAQR3 RRP8 DUSP12 CRKL SRGAP1 ZNF14 SAP30BP ANKRD1 LAMA3 BNC1 BLCAP ATG12 STAC ENPP2 NUS1 CMKLR2 LRPAP1 TERF2IP DCBLD2 MAGEH1 NRP1 ZNF346 DLL1 MRPL21 CALD1 ANKRD37 RAPGEF1 UTP23 MACIR UBQLN2 PDLIM4 DDX27 COL12A1 SLC6A8 VASH2 SPRY4 LSG1 UPF1 GPATCH3 RPS6KA1 ISM1 BDNF PODN PCDH7 BPNT2 MASP2 DNAJA2 CSRP2 FAM13B SRA1 KRI1 INPP5A ZNF264 TCP10L LGALS7 BDKRB2 WTIP BMP7 LIMA1 NOC2L FAM89A LMNB2 PKD1 VSIR ZXDA ACVR2A YAF2 HOXC8 NETO2 WHAMM ANKS3 MTMR9 NOP2 LHFPL6 BEST4 IGFBP5 ISCA1 SH3PXD2B SERPINH1 FHL1 GJC2 KIAA0408 SEMA4C TNFSF15 GPSM2 MPDZ AP1S2 CDH23 FLRT2 CSNK1E RBM3 GLT8D2 IRX1 ACOT1 ZNF408 BICC1 COL4A2 BOC ZNF446 RFLNB FBXW7 ECRG4 BUD31 MAGOH WDR20 LRRC8C RAB34 CD200 LAMP2 STXBP4 SUPT6H SHC1 DDX31 ZNF644 MYBBP1A SLC47A1 PHF21B WDR3 AATF NPAS3 DTWD2 GNB4 MTHFD2 TIMP2 ADCY1 HAS2 SLC35E4 CCDC85B PALM2AKAP2 COG3 WDR74 SRRD PKD2 SIX4 CXCL14 MYCBP2 HSPA4 BRMS1L ESS2 FTSJ3 GAS6 NR3C1 ANAPC1 AK3 MYOT COL17A1 FZD6 NT5DC3 KRABD3 SYNPO2 FOXO1 RNF217 TGFB1I1 INO80D SETBP1 DHX37 SCRG1 GCLM FHOD3 ARHGEF2 ZNF669 NCDN PWWP2A ADAMTS1 WDR82 SH3PXD2A ISG20L2 ELF4 MAPKBP1 IL1B MYLK SIPA1L1 ELOB PRR3 PFDN2 SRPX SLC38A5 OVGP1 STAG1 PLXDC2 NHS ZNF263 PRKCA MON1A MBD3 TXNL1 FGF1 SPART ADARB1 RPL36A PHAX CPSF4 PIK3R1 RRP12 H2AX DFFA LMOD3 RASIP1 POLR2A CAPN11 FAM241A MTRF1L TRO POLR1C RFTN1 KLHL23 EMILIN1 BEND3 SPOP NRP2 SPARC RGS17 HOXA2 MRC2 CORO2B LZTS1 PARD6G PTPRT DSP SIK2 ZNF577 GPR87 SCHIP1 THUMPD2 HSPG2 UNC45A USP31 EED CDH15 KREMEN2 PPAN-P2RY11 TOX4 ZNF483 UBP1 TSR1 BICD2 IGF2BP3 CHRNA10 JAM3 FBXL12 PCOLCE2 HADHB ASAP1 ZNF77 NUP93 RAVER1 MIGA2 PLXNB1 FUT6 MYL9 LARP4 SPIN1 ABCA2 MXRA7 EDNRA C1orf216 VCAN GPSM1 TDRD1 PROCR HSPA4L HSPE1 ZNF470 MBTD1 EXTL2 HNRNPA1L2 ZDHHC18 B3GALT6 CDC34 APLN NLRP3 COL8A2 TRMT1 C8orf33 GARRE1 ARL13B TUBB2B PLA2G12A BAK1 RCBTB2 FXR2 GRWD1 ATXN7L2 MFAP5 NFAT5 FEZ1 BDP1 MAOB GAS1 PAK1IP1 ADAMTS8 C14orf132 PRRX1 GYPC PPT2 ACSL4 FBXO17 TCOF1 CHIC2 LAMB1 HTRA2 KLHL13 LRP4 FRZB AFAP1L2 DNAJC2 GATC ROCK2 KCTD12 GALNT14 PKNOX2 CAST PLAGL2 PAG1 SNCA SETD1A LATS2 AMOTL1 CSTA BCAR1 TEAD3 EXOC7 SV2A PLIN5 GABBR1 NPTX2 BCL7C MCAM FXYD6 CD247 CPXM1 RAB3GAP1 CDH4 TACC1 TAF5 PPM1D RPS6KA5 TTL WWC2 TRPC1 IGFBP2 EXT1 TDG PLS3 HLX SDC2 TNNI2 SLC2A5 COMMD5 DHX57 IGFBP6 KCNK17 LRP1 NFASC TSPAN7 FYN RPL41 MOCS1 XRCC2 PRR16 RAB3GAP2 COBLL1 DEF8 TNK2 DYRK3 POLR2C NOL9 MAFF MPRIP HDIP1 LAG3 ATXN2L KCTD6 ABCF2 COL14A1 FZD8 THAP7 TSEN54 RSBN1 MT1G KLK1 GTF3C4 HNRNPU KLHL29 LAMA4 DCTPP1 UBASH3B ASB1 RRP1 ELOVL4 ELK1 TMEM151B PRKCQ MRPL47 SNRNP40 C19orf25 STAC2 CHST7 SPRED1 ATP8B2 DZIP1L PFKM LOXL3 USP11 TNPO1 MATN2 EFNB1 FGF9 MMP3 LRWD1 RNF40 ANKRD40 MAK16 GRPEL2 PUS3 SLC9A1 CLN8 PROS1 DLK2 CRYBG2 CARD10 ARPC2 ELOC CCNY RPL34 DENND2C CDCA4 DNTTIP2 IL24 RFX2 SVEP1 EIF2S1 VPS53 DOCK10 EP300 CUL1 ARHGAP20 RUSC2 RYR3 RIPK4 TRMT61A MED27 STXBP1 ZNF670 PRPF38A NOP56 RPS15 HSD17B14 RPS24 CSNK1A1 COL16A1 CPNE8 MBNL1 BTBD9 ITPRIP TMEM11 MBD4 IL17RD COL13A1 PRICKLE2 HEY1 LCA5 HSPA14 SHF JAG1 IGSF9 BEGAIN SDK2 HEG1 TAF4B PGAM5 CCDC8 ANKDD1A ATRN MYO3B PIP4K2B PTMA PRMT5 KANK4 SMAD5 ARC SSR2 ABHD12 RSPO3 PPM1K ZNF385D PSD2 PRKRIP1 CDO1 RYR1 KLHL20 ARG2 DNMT1 TMEM138 STXBP5 LYRM4 REP15 SPRY2 NSG1 LRRN3 DSG3 CAV1 RRP9 CD70 UPF3B LEPR MTRFR OSBPL6 THBS1 UCN2 APOE ZBTB43 SNTB2 SS18L1 QTRT2 IKBIP FGF2 PPFIBP1 ANO1 RRS1 SERPINF1 ACTA2 CHRNA5 JAM2 TMEM59L KLF9 GOLGA7B TWIST2 NEFH POGLUT2 GPC6 QSOX2 PHACTR2 SRGN CLXN SYDE1 ABL2 KRT17 YY1 NXT1 SLC17A9 PLPP3 ZNF584 SLC36A4 FOXH1 KRT36 COL7A1 AAMP FBXO30 VGLL3 TMEM64 ITIH5 BCCIP FOXP1 ADAM17 CUZD1 PDGFA CLIP3 HERPUD1 RECK COQ10A FER PFKFB2 SNAI2 ZCCHC24 EHD3 MNAT1 DCAF6 CSRP1 PDPN TPST1 IL1A DST C1orf21 IQSEC1 CLEC16A MYO19 NFATC3 PTPRE SLC27A3 MGAT1 ZNF35 GNL1 TSPYL2 BYSL RLF ZNF12 MAP2 TINAGL1 FAM184A NNMT GNG4 TNFRSF10D PCDH18 SEMA5A TRIM9 TP53AIP1 ZBTB40 POP1 SSR3 PSMG1 ATP2A2 NAP1L1 MTF1 SAMD5 ADGRG1 CDH13 SPRY1 VPS13A MRPS12 PLXNA2 STARD8 CETP ZCCHC3 MCOLN2 SPHK1 ZNF331 C17orf100 TOP3A SLC3A2 SERPINE1 PLK3 CRLF1 ADGRL1 DKK3 MRPS17 DDN SLC46A1 PDCD2L ZNF551 MAD2L2 AQP1 XPR1 NEDD9 SLCO2A1 SLC9A9 STK17A TMEM47 ENY2 DZIP1 PAQR7 PTPRG FBXO11 SPOCK1 PAK2 SFN SLC38A1 IFRD2 ZNF771 MSRB3 NT5E TES NEXN FBLN1 NGDN KCNMA1 SPOCK2 CFI C3orf62 TFEB NFKBIB NECTIN3 CTNNAL1 ARHGAP24 NUDT11 NANS BIRC2 POSTN KRT14 CCDC88A SLBP SLCO3A1 SLC2A9 ARL4A DYRK2 CCDC136 ASPHD2 APOA1 PHLDB1 ISYNA1 OXTR ARAP3 ABI3BP DNAJB6 SLC7A6 DDB1 RBPJ TRIM39 SH3TC1 FJX1 GPR161 BRPF1 PRPF40A TIMM17A ZNF384 EXOSC9 MAMDC2 TSC22D4 MMP2 GATAD2B CTSW SCN4B GNB1L RAF1 NPAT CALU MITF THY1 SGCB ACTR5 VWCE BLZF1 FCN3 NRCAM TP63 HSPBP1 OTUD6B PLPPR2 MME ITGA9 PPP1R14A RAB36 EIF3C NFKB2 ZDHHC14 IFNE DCUN1D3 ITGB4 PLCH2 ARID4B CARS1 TTPAL KCTD20 POLR1B TPM2 NDUFAF2 TIMM8A SFPQ HTRA1 ASGR1 KCNMB1 GALNT3 ILF3 TIMP3 FHL3 PTPN1 KRT75 TSHZ2 GSTO1 RABEPK CYP26B1 ERF MYO9B KCNK7 CCBE1 TGFBRAP1 NOP16 PCNX2 WIZ FAT3 PTPRZ1 LSM7 FGR UBTF CHAC1 TOMM5 PABPN1 IL18R1 SYT8 FERMT2 OSR1 ATF4 JPH2 GPNMB TRIT1 EID3 TAGLN B4GALNT4 CBX1 ISOC2 CSNK2A1 CAVIN2 IRX2 BICD1 PDGFD SEMA6B SEC24D SCG5 TDP1 HDAC4 CD79A KIF21A KIAA1586 IFFO1 LAMA1 TMEM40 GPATCH4 GM2A LCAT SULF1 SSTR2 LEP NLGN2 ANKRD44 H3C13 EIF5A2

Column: 41467_2018_3264_MOESM4_ESM.xlsx-Figure_5f-Unnamed_8
Caption: performed with genesets retrieved from both public available databases and indicated papers (Supplementary Data **1**)  Supplementary Data 1
Genes (994): MYL5 PLEKHG4 ZDHHC12 ERRFI1 NKTR DUT PML DHCR7 WDR6 RRBP1 TMEM50B CAP2 FARP1 PLK4 RPL15 FUCA2 LRRC1 PKP3 SMARCAL1 PCCB VAV3 APAF1 WIPI1 ZNF571 UNC93B1 SLC44A2 TCTA NOXA1 ZNF217 CASP7 SLC9A7 PLXNA3 MED23 CCS TOM1 ZNF717 GTPBP10 CHCHD5 HCST LRRFIP2 NUDT9 PRC1 PARP10 ZFYVE26 PNPO LZIC SNRNP35 IDH3G GSS PAFAH2 ELF3 MRE11 KYAT3 ENTPD5 ECH1 DNMT3B RASSF7 SSH3 TFAP2A MAP3K8 SYF2 CRYL1 PTGES JUP ZDHHC6 COG1 DMAC2L CCDC125 TMEM14C LRP11 MAP4K2 TMEM59 NECAB3 TBC1D8 WASHC5 SLC5A6 ETFDH SH3BP2 CUTA AGBL5 OSBPL10 ALOX5 ARHGDIB GLE1 CDK5RAP2 SLC30A6 SFT2D1 FNBP1 COQ6 STRBP DECR1 HLTF SLC35D2 ANKRD36B PSD4 SERPINB6 TMEM120A DET1 PSME1 PAFAH1B3 CALM2 C5orf15 RNF141 TRIM41 CCDC24 TMEM158 ACADVL COPA ATG7 STAMBP DDX60 TMEM219 FBXW8 DAPP1 DBNL FBXO4 SEZ6L2 ATP13A2 VPS4B TLCD4 TFCP2L1 TJP3 MDH2 ACTMAP SLC46A3 SDHAF4 KNTC1 ATP1B1 AVL9 HERC3 OCRL TMTC3 DPP7 LIN7B SUMF1 OPN3 MVP LDAF1 DHX32 SOS1 ACADM MAL2 DEFB1 PLD1 TFDP2 PIGB KDELR1 LMBRD1 CA2 CTPS2 MARCHF2 SGSM3 RELCH PTP4A3 ABHD11 ALG8 HOMER2 GIT2 CLDN12 PACSIN3 MYCBP PHKB SHROOM3 TSLIG3C ADAR OXSM PIGZ SERPINB1 R3HDM2 IMPACT TRAPPC9 TAX1BP1 TCEAL8 RUSF1 RPL39L AASDH PARP9 COPG2 NME3 DENND3 GOLPH3L DHTKD1 REEP6 CCNG1 GUF1 GALE RAB31 STARD13 NUB1 VWA5A NHSL3 TMC4 FHIT KRT8 PON2 CCDC191 MISO1 ACAD10 CYB561D2 RNF213 ATP5PD ULK1 PPP1R7 EIF4E3 CRAT RSPH3 TMEM50A CDCP1 GSDMC TLE2 RMI1 MAPK13 ZSCAN2 MRPS31 ELL3 NEBL NMRAL1 RNF34 MBOAT2 FIG4 TLR3 MST1R RAC3 VPS8 ECHDC2 SAMD9L PARP2 RAC2 NME4 GSTZ1 DECR2 SRP54 S100A13 UBE2L6 P2RX4 KBTBD7 PLAAT4 GUSB SLC67A1 LPAR2 UFSP2 SPATA20 SGSM2 MRPL23 NLRX1 GNS SHC2 ACLY OS9 CHMP2A ZFYVE19 JAK2 STX16 MGST3 MPV17 HSD17B8 RHPN2 PSMD10 MYOF BTBD6 GOLGA5 WSB1 THAP6 SECISBP2 TCTN1 NECAP2 KRCC1 SUCLG2 PEX19 PRKAA1 ZNF404 CTXN1 BPHL NFU1 TMPRSS13 FLYWCH2 FAAH CENPE CCDC71 MACROD1 SMS SLC37A1 TMEM141 PXMP2 TRAPPC6A MTIF3 TMED3 NIBAN2 TSEN34 LRG1 TCIM LMF2 ANXA6 SURF1 VIPR1 RAB11FIP1 THAP10 ADCK1 SMUG1 EEIG1 PLEK2 DHRS7 GAB2 SUMF2 USP53 DCTD ID2 GTF2H5 PIGN SRD5A3 MKRN1 ZNF319 MYO6 ZBTB25 STX17 VPS29 HPS1 FADD SLC16A5 ERO1A ZNF385C CLOCK ADAM9 DHFR2 MFSD1 CTNNBIP1 DBNDD1 SYTL1 GMPPA TMEM69 TMEM62 DRC4 PARK7 LCMT1 SLC35B3 HSD17B4 UFC1 CHPT1 CD24 COG6 PIGP TMTC4 CARHSP1 SLC30A9 LACTB2 COPE FBXL20 RBL2 SCAPER PIGC UBXN4 ARHGEF10L DHRS12 LTAP1 HDAC1 RNF144B COX15 C6orf89 MVD CTDSP2 PPOX RAB11A CYB5D2 DYNC2I2 YBX2 PDK3 PYROXD1 ARFGEF1 SFXN1 GHDC ERBB3 CISH TTC3 GTF3C3 CNDP2 CCDC90B HMGCS1 PI4K2B FBXO46 ZDHHC13 VPS72 NDUFB5 BEX4 ADD3 PCBD1 NIT2 ERGIC3 ERP29 DDR2 FANCD2 CCDC28A PUS7L ARL1 STOML1 TTF2 ERCC1 HEMK2 PGM2 GCC2 HAGH DYNLT1 NEDD1 DPAGT1 CD46 ANXA2 SLC49A3 DERA BAMBI CFB SYT7 GNA15 GOLM2 ZNF425 PIGF RPUSD3 DHX58 CDAN1 RGS11 GIN1 RCAN3 THUMPD3 VPS33A CIB1 TMCO1 C11orf71 AUH NCOR2 TACC2 DTX3L CHURC1 ANAPC13 CD47 HIVEP3 ABTB1 STX7 CSNK1G3 RAP1GAP SGSH TM9SF2 PPP1R13B MAT2B SCO2 AGA SDCBP CNFN RMND5B MLH3 DYNLT2B TAPBPL SATL1 ARFIP1 PRR13 PARP12 ATPSCKMT MRPS33 TNF FCSK TRIP4 HACL1 GLO1 DCP1B SLC39A9 MLH1 ARPC1A OCIAD2 SCP2 TSFM NEU1 CPT2 NDUFA7 HNRNPH2 CPNE3 MUC1 DCAKD ACAA1 PEX1 PTK6 ARHGAP12 ATP5MC2 PPDPF PFKL ELMOD2 ELMO3 COQ5 KDELR3 HS1BP3 PARG FAH SDHAF3 CPM DCTN2 ZNF277 COMMD7 SPACA9 GFPT1 ZMYND8 MED25 ELF1 STYXL1 ABCA3 LGALS8 ZBTB41 WDR31 SLC25A29 CDK5RAP3 HES4 HARBI1 LRP2 AMACR FBXO7 VAMP8 ALDH5A1 TNFRSF10B VRK2 TMEM41A PTPN6 GJC3 TMEM132A SLC39A11 HMGCL C14orf93 UBAC1 FAM167A TPCN1 AGGF1 CXADR MCCC1 PAOX DHDDS CYREN SIGIRR TNIP1 SRR C17orf58 TLE5 PPP1R1B ATP5PO TMEM63A DDR1 KIF13B STAU2 FAM3A PPFIBP2 NHLRC2 BTG1 PHF11 SH3BP4 YIF1B RWDD3 SQOR GATA3 GPR108 KLHL12 MTX2 GNG10 ALDH6A1 NUDT2 CTSB KRT18 STXBP2 GDPD5 MGP SUMO3 VPS35 CTTN IFNGR2 ASH2L IDE ANXA11 FASN PPP2R5A RNASEL CRADD STAP2 APH1B RSRC1 CAPNS1 CGNL1 UHMK1 ZFP3 FBXO8 NME1-NME2 DAAM1 SELENBP1 SPG11 USP21 MRPL24 FUNDC1 MYD88 ETFRF1 DGUOK CDC42EP1 APOBEC3F HEATR5B SNX10 ACSM3 IFI35 SIL1 PAAF1 VPS41 TMEM128 RALGPS1 PPIC DUSP8 TOM1L1 SP140L IFT38 TPCN2 NENF ASPHD1 SPATA7 TMEM106B ACTR2 ADAM10 PYCARD TERF1 P4HTM TSC22D1 RABL2B DHRS1 NOTCH3 PACSIN2 S100A6 VPS25 TSPAN31 IVD KIF1B TSPAN6 CD163L1 ATP6V0E2 HEMK1 PTGR1 ERMAP TRIM69 GLOD4 NHERF1 FAM111A PITRM1 XRN1 SEC22A CEP63 MARF1 ACCS CYFIP1 KIAA1671 UBA3 ZFP90 CAPG GSTK1 GCA CTSO SLC48A1 TK2 CHKB MTA3 RAB3IP LGALS3BP RHBDD2 MRPS14 STK36 TMEM54 ANO10 GPATCH2 ADGRV1 RNF187 SEC22C CGN EFR3A PIGK C1GALT1C1 TNFAIP2 CEP192 NDUFV3 WBP2 USP30 FAM114A1 GBP2 HTATIP2 MLPH AACS ACTR10 CCDC50 RNASEH2B EXOC1 GYG1 CRELD1 DYNC2LI1 AGTRAP VRK1 FBXO38 GIPC1 NUDT1 EMP1 TRAPPC1 AP1S1 ARL6IP5 FAM174B CLBA1 KCTD18 PGAP3 CC2D1A SPPL2B TRPM4 EFNA1 CCDC112 NDUFA10 IGBP1 CD58 NEIL2 ERBB2 BNIPL CMAS GTF2IRD2B ATP9A MIF4GD SLC25A43 DCTN3 IGSF3 PGGHG NSF CYBC1 FBXW4 S100P ZNF213 BCDIN3D ORAI1 TRMT5 MTHFSD TMLHE PGD CHTF18 IFT70A HDHD2 DGCR6 GPX4 YWHAZ LARS1 TUFT1 USP33 SLC25A20 TUT7 CLNS1A ENOSF1 MXD4 TMEM187 GALK1 NUCB1 POLD4 TTC8 FAM110A C12orf76 STAT6 RBCK1 AK3 FKTN GET1 TMEM181 NET1 VAMP7 TLR6 ZNF32 HPS3 GMIP REEP5 DHRS4L2 CLN5 TATDN3 CAPN1 MED16 GINS2 CCT6B VPS52 SNAP29 MCUB TYMP SHTN1 HEBP2 NICOL1 DPY19L4 RCE1 TRADD LYPLAL1 SLC25A45 BCL2L13 ZCCHC9 KRT80 FNBP1L MRPS21 ARRDC1 CRYZL1 ACTR1B POLB TMEM9 NDUFAF1 PNKD RHBDF1 ARMCX1 TGM2 PSMB10 XRCC1 GOLM1 CLDN15 DYNC1I2 LDOC1 ANXA7 COX6B1 PPCS MYO5B GK5 GLRB PARP3 SDSL GJB3 SLC38A10 VPS13C MRRF TFB1M PLD2 SLC29A2 MAPKAP1 BLOC1S1 SLC66A3 ATP6AP1 PEX7 MAPT RABL2A NFX1 ARSD C1orf53 ISG20 MED20 ZMYM2 ERBIN NT5DC1 RREB1 IL15 TXNRD2 SEC23B RPS27L FAM120B FN3KRP ABHD14B CLPX SLC10A7 STRADB SLFN5 LHPP COX5B RRAS OSCP1 SQLE SCARB2 FANCI WASHC3 OPTN ACP6 ATG2A ATPAF1 PDZK1IP1 TDRKH CDKN3 GCNT3 SNX15 SUSD1 COG5 CBY1 DCPH1 NCAPG2 ICA1 ATP5F1A TMEM175 AKR7A2 CEP15 C5orf34 STRN AP4B1 VRK3 C6orf52 ZFAND6 MYO5C ST3GAL4 MBTPS2 WDR27 MPPE1 NSUN7 DRC9 POLN IRAK4 IFT88 COPB2 PAQR4 GTF2H3 APOBEC3C ZDHHC2 PIK3R2 ATP8B1 LRRC26 FBXO25 HSD17B2 COBL HDHD3 NBN RAB5B SLC35A3 HECTD3 GSTO2 ZNF230 TSG101 SEMA4B ARHGAP27 ERLIN2 PPM1H MMUT SCCPDH PPL CAT FAF2 CREB3L4 TSPAN17 VANGL1 DHRSX PEX11B LRBA NIPSNAP1 APOBEC3B MAPK9 ANKRA2 DHRS4 OSBPL7 TMEM9B SNAP23 VPS16 SSR1 MASTL YIPF1 RNFT1 CIRBP TMPRSS2 TMC6 ARPC3 PTRH1 TRIP11 LARP1B LNPK RTN4R ANXA4 SERINC2 PPP2R3B PHYH TKFC RTP4 DNASE1L1 ANKRD49 TC2N TP53I3 FBXO6 TECR COL28A1 VHL NHLRC3 HSF4 RNASET2 COPS7A SERINC3 THNSL2 SLC25A35 SPSB3 CETN2 ELAPOR1 NCSTN UBL4A ALG10B ACAT1 CCNDBP1 PRSS16 EXD2 MCRS1 SKIC8 AMDHD2 PCBD2 SLC9A8 TMEM134 IFT74 KICS2 LARP7 C7orf25 ARHGAP30 RPA3 SLC30A5 REPS2 COMMD4 BET1 C12orf60 IDH2
